Paper: PMC9657784
Gene lists read by software from the paper's tables and supplementary files (Rummagene). Names were converted to human gene symbols, whatever the organism studied; row order is not kept.

Column: foods-11-03507.nxml--Common_Name
Caption: by the SwissTargetPrediction webtool. The top five targets ranked by probability are listed in **Table 3**  List of top five potential molecular targets of HTDT-6-2-3-2 as predicted by SwissTargetPredictionXIAPACEDPP4HLA-ABACE1
Genes (5): ACE, BACE1, DPP4, HLA-A, XIAP
